Paper: PMC7824480 (part 1 of 3)
Source: Rummagene, which extracts columns of genes from supplementary tables. Genes are given as human symbols even where the study used another organism, and not in the table's order.

Column: cells-10-00025-s001.xlsx-All_p53_Family_Interactions-Unnamed_0
Caption: Click here for additional data file
Genes (1176): MRPS27, RPL10L, PARP1, PADI1, BAIAP2L1, BRD7, TRMT11, DDX20, CHMP4B, PPA1, XPC, MAFK, PCDHA4, BRD8, CDK6, DACH1, TPM1, RNF43, PC, BMP1, NIN, HRAS, TAF1, SYK, LACTB, YWHAE, AGO1, TIMM50, COA1, FBXL15, SMG5, MYH9, WDR5, DGKZ, LY6G5B, DHFR, NCOA3, SUB1, MPHOSPH6, SRC, CDKN2A, ARHGEF17, RPL23A, MZT2B, TUBA1C, EGLN3, HSP90AB1, DBN1, FXYD6, TCP1, BECN1, GUCY1A1, MT1G, PPARGC1A, E4F1, NCOA1, RBM39, ZNHIT1, UBR4, RANBP9, RNF2, TK1, SETD7, MAGEA1, CABLES2, TBP, ZNF148, HSP90AA1, MKRN1, ELL, SAT1, RPL10A, GTF2H1, UIMC1, BIRC6, PNP, HSPA5, DAXX, TAF5L, HPX, HNRNPF, MRPL38, PRKACB, UPF2, CHEK2, EIF3F, CDC20, TUBA1A, LRPPRC, RPL28, KAT2B, MSI2, PRAM1, DDX3X, FOXG1, CABLES1, SUPT6H, TP53RK, ACKR3, AKAP1, UBE2V2, COPS2, OAZ1, LAMTOR5, FBL, STARD10, S100A4, HNRNPA3, KMT5A, TNK2, BIRC3, RPS2, RNF34, RPLP2, CSNK1D, RNF125, ANK2, ORM1, MYL9, PHC3, MAPK8IP3, TUBA4A, RPS15, MAP1A, SP1, CREBBP, GFM2, STXBP4, CAPN1, TFDP1, RPA2, TRIM45, CSNK1E, MAP2K5, LMNA, APPL1, HSPA9, TADA1, MED17, ESR1, UBE2M, PATZ1, SNRPD3, NDN, RPL8, REL, MFAP4, NEDD4, SUPT7L, NCOR1, LAMA4, RPS24, HNRNPM, CEBPZ, FOXJ3, OTUB1, MAGEA2, PDGFRA, BCL2L2, RPL12, TUBGCP2, KDM6A, ACTA2, ZNF676, RPL26, NOTCH4, GNL3L, UHRF1, BHLHE40, RBPJ, BRINP1, ZHX1, ZMYND11, TOP1, PCCB, PITX1, HPCA, ZCCHC10, ACTB, PCCA, COPS6, RPS14, CFLAR, HSPA2, DRC4, ATRX, ZNF420, TNFAIP3, EIF3B, LYZ, MYO6, EEF2, EXOSC7, VRK1, DHCR24, TDG, MRPS25, FAM111A, TAF1A, DVL2, PPID, GAPDHS, GTPBP4, BARD1, TRIM32, BCL6, CCAR1, PSMD14, IER2, MAML1, AP2B1, CDC16, TOP2A, OFD1, SMAD3, FBXW7, STK11, RUNX2, TBC1D4, TRIM69, ARL3, RPL17, KMT2A, HUWE1, EWSR1, DDB1, SETD1A, CDKN2C, RPL15, MRPL41, TPM3, S100B, TSPY1, LYN, SERPINH1, SMYD2, IGF2BP3, MAPK1, FOXK2, PABPC1, RAB7A, SSX2IP, PIAS1, TP73, PEX14, JUN, NFATC1, IGF1R, ASPM, CEP152, RPS4X, NUP88, USP29, TEP1, CUL9, ACSL4, ECT2, CUL7, HEXIM1, RAP1B, MTA2, FUBP1, UTP14A, HCK, RTCB, USP3, RPL24, TRIM67, RING1, EPHA3, CDC34, ANXA7, CRYAB, HNF4A, C10orf90, HERC5, PSMC3, FOXQ1, WWOX, CEP83, MYO1C, CCNC, BAX, PPARG, RPH3A, ACTBL2, BTRC, RAE1, WDR77, PBK, RPGRIP1L, ZBTB4, FOXK1, TFRC, RPL6, IKBKB, NPAS3, MET, CKAP4, VIM, ARID1A, SMARCC1, ETS2, HNRNPAB, TAF10, DCTN2, FBXO22, MAD2L1BP, POLA1, EIF2S2, CCNA2, RPL11, MLF1, NPM1, EEF1A1, PRKN, HNRNPL, EIF3I, EIF3E, CREB1, RPL18A, HOMER3, RNF40, RNF128, TRIM71, ATXN3, APBB2, GSTM4, SULT1E1, RPS13, PRMT1, HBB, USP28, ZNF839, MCCC1, EP400, TRIM25, EIF3L, HIPK3, SF3B1, SIRT7, CEP135, MYL6B, SQSTM1, SNAI1, RPA1, DNAJA1, SACS, USO1, RPL7A, NEURL4, MEN1, RBX1, MDM2, LRPAP1, NTHL1, JDP2, G3BP1, HIF1AN, RCHY1, RPL26L1, CASP3, BRCC3, PCMT1, TUBG1, DAPK3, H2AX, TRMT10C, ING4, GAPDH, L3MBTL1, KDM1A, SFN, DECR1, RNF20, COPS4, PER2, SASS6, NDRG4, N4BP2, TP53, RIPK4, PRKACA, VRK3, HECW2, NMT1, NEIL3, MCRS1, RAB4A, SYNCRIP, LRRK2, SRPK1, ZBTB17, RPS27, TP63, IFI16, FBXW11, CCT2, MAPK9, HADHB, MRPS5, DAB2IP, RPL14, SCAF4, RPS26, TFIP11, HINFP, NCOA2, PPP1R13B, FOXO3, SLC35A3, ZWINT, GSK3B, RELA, TTLL5, SOX4, SCO2, YWHAZ, PDCD5, DCAF1, G3BP2, CAD, CDC14B, SIVA1, USP49, PTGES3, TFCP2, VAT1, RYK, HSPA4, CEBPB, MAGED2, PHKB, SCYL2, IRS4, HELLS, MTHFSD, EGR1, CSNK2A1, USP10, PIWIL1, TOR1AIP2, KDM4D, ASH2L, NUMB, AURKB, TCEAL4, EHMT1, PFDN5, VASP, CDK5, NABP2, ZNF398, CAPZB, FOXN1, MTOR, H2BC3, ANG, UBE2A, YBX3, MCCC2, GIGYF2, NLK, PRKAB2, ZBTB2, MRPL24, NQO1, PELI2, TFAP2B, ZMIZ1, NF2, TUBB2A, CHD8, RYBP, UFD1, FLNC, RPS8, ECD, PSMD6, MYBBP1A, YY2, SRSF1, RAD51, KAT7, SUPT3H, CDT1, CSNK1A1, SETD2, HTT, PTTG1IP, SP3, CEP55, SERBP1, HDAC2, HDAC1, ELAVL1, DSN1, CCT3, GLS2, TP53INP1, EPHA2, KAT8, SEC24C, GTF3C3, FLNA, HMGB1, SF3B2, MRPL39, GNL3, CDK4, TOPORS, BACH1, RPL3, SOX2, TSC22D3, TPT1, IFT38, HP, CXXC1, PPP1CA, MAPK10, MAD2L1, AHNAK, SNRPA1, KAT6A, CRTC2, CTBP1, APEX1, RCN2, UBE2D3, CSNK1A1L, HIF1A, ITPK1, MAPK6, EIF3H, DCAF7, AHCY, MRPS14, UBC, PHB1, RPL31, CYLD, TADA2A, VHL, TPM4, MVP, H1-3, MAP9, MAP3K1, SCAMP1, BMI1, RRM2, SOCS1, RPL18, RRM2B, FBXO21, PLK3, TOP2B, CCDC8, PDCD6, PHF20, GTF3C4, PAK4, UBB, RPLP0, TALDO1, MED15, ERH, OBSL1, SMG7, ERN1, RPL27, FZR1, STAT6, DNAJC7, PPP2R5C, UBE2K, TEAD2, SMAD1, BCCIP, MUC1, PADI4, DAPK1, PML, CDKN2B, RPL23, PSMD10, PLS3, MAP1LC3B, CRK, SMYD3, S100A8, THAP12, USP24, RBM3, STAG1, UBE2L3, SLC25A5, POLR2A, WDR33, CEP120, E2F1, SNAI2, NIPSNAP3A, CCND1, MYCN, DHRS4, SMARCA4, ITCH, HABP4, RABL6, CELA2B, ANKRD2, FBXO4, YWHAB, RPL21, ZNF668, SMURF1, RBBP6, ERCC2, IQGAP1, PTCD3, PRKAA1, TOP1MT, GPATCH8, GCGR, DHX9, RAVER1, HNRNPU, CREBZF, CLTA, USP9X, ING2, PRMT6, ERBB4, PTEN, PPM1D, IDH3B, TRIM27, CLTB, MOGS, MDM4, STING1, USP7, RPSA, ETV4, RORC, RBBP5, MSH6, HNRNPA1, PRDM2, LDB3, HSPA1L, PLAGL1, GNB2, USP42, CDC42, RPS19, HMGA1, SKI, ABCE1, STK4, CCL18, PLCG2, MDC1, BBC3, AGBL2, ZBTB49, BRD4, YAP1, GOLGA4, TXN, EEA1, PSMC5, PARK7, TWIST1, HNRNPH1, POLDIP2, EIF2AK2, PSMD2, RPS6KA2, SUMO1, WDR82, IRF7, PHKG2, HECTD1, NFYA, TAB1, ANAPC2, ARID3A, CILK1, RPS9, ZNF679, PRKCD, BAG2, DMTF1, PAFAH1B3, CUL4A, BABAM2, SMAD2, CEP128, RANBP2, SMARCD1, TRIM39, PRKD1, CAVIN2, ENAH, JPH1, BAK1, ARAF, STUB1, DPH1, TRAF6, REV1, RPL13A, HDAC5, PTK2, ATF3, RPS6, FKBP3, CORO1C, ERCC6, RNF39, TRIAP1, CLTC, TP53BP2, KLF5, GSN, SSB, HNRNPA2B1, CDKN1C, DNAJA2, POLRMT, PINX1, MAPKAPK5, MED1, PPP1R13L, HMGA2, UBE2D1, SLC2A12, UBE2B, CCNT1, ATR, NUAK1, UBE3A, PPP1CC, CHD3, H2AC4, CCT8, TRIM24, CSNK2A2, CPNE7, NUCLEOLIN, AKAP12, AIPL1, PSMB3, GYS2, PRMT5, TFAP2A, RPS3, PPP1R12A, RPS18, HIPK2, DOCK7, EFEMP2, MRPS2, ATM, CPSF6, FOXB1, GRWD1, UBD, PIAS4, NR3C1, PPP3CA, RRP1B, MAGEB18, KRT6C, UBE4B, KAT5, TTK, ANXA1, HNRNPK, EMX1, RPS25, ZIC3, BRCA1, ING1, CHEK1, COPS5, S100A6, HSPB1, MRPS9, NABP1, MTA1, MECOM, FBXO11, WAC, SIRT1, MAP2K3, CALD1, DNAJB6, APTX, SERPINB9, KAT2A, DAPK2, BICD1, PDLIM7, UBASH3A, TFAP4, TAF1C, PCBP1, ZBTB8A, ING5, APOH, RUNX3, WDR48, ANXA2, RFC1, PAX6, ASF1A, VRK2, YTHDF1, NAP1L1, UBE2Q1, UBE2I, AATF, SKP2, KPNA4, PPP4C, RPS10, SMARCB1, RPS7, OTUD1, FBXO42, RABL2A, NMT2, BTBD2, CDC14A, ITIH4, UCHL1, BAG5, SLC9A9, WRN, MAPK14, EP300, ANXA3, ESS2, TRRAP, SNW1, PPFIBP1, CUL1, UBE2N, PCNA, LSM14A, MSH2, CCT6A, USP11, FAS, FOXP1, KPNB1, RFWD3, SENP3, EHMT2, BUB1B, CARM1, FKBP4, MDH1, ZNF302, EXOSC8, KCTD17, RBBP4, RPS17, PRKDC, CBLB, MED21, TFPI2, GPX2, CDK7, ATP5F1A, CUL4B, SENP1, OTUD5, ITPKC, SAFB2, CCT5, HYPK, TIGAR, RPL7, NME4, TAF5, HECTD3, NSD2, ERCC3, CDK9, RACK1, STX5, RNF144B, NR4A1, PLEKHA4, CSNK2B, WWP2, TOPBP1, TGM2, ARIH2, ETHE1, MRPS22, PIN1, RPS3A, XAF1, UHRF2, CFTR, MAGEB2, GLI1, ZC3H7A, AXIN1, ERCC8, SART1, HSPA1A, ABL1, SPICE1, PSMD4, ZDHHC18, KRT5, PES1, FOXS1, TXNRD1, PRMT3, RPL30, MYLK, DNMT1, USP21, RPS16, BCL2L12, RPS27A, NFYB, AMPH, MYL11, TXNIP, BCL2, PPP2CA, ABR, TMED9, SNRPA, PHKA2, XPO1, PRPF8, SRSF6, MINDY4, ETS1, FCAMR, CDK8, RBBP7, CLK3, PPIB, AURKA, LIMA1, HERC2, PELP1, TCF4, SEC13, RBCK1, COP1, YBX1, RPS6KA1, MAPK7, CDK2, RPL4, LATS2, RPL37A, FOXA3, ALYREF, CDKN1A, DDX5, GADD45A, NINL, KCTD5, CETP, KMT2E, RFFL, RPRD1A, SAFB, VDR, SYVN1, PKM, UACA, EAF2, BAG6, SMARCA5, PRRC2A, FBXO45, TFAP2C, RFC4, HNRNPCL1, NGFR, PAN2, TUBB, TSC22D1, NR1I2, TRAIP, DDX23, TADA3, ERBB2, MRE11, CDK1, AGO2, RFC3, EBNA1BP2, XRCC6, DNAJB1, BRCA2, RPL5, CCNH, SMARCD2, GMPS, TUBA8, RNASEL, ELL3, MOV10, ZBTB16, AIMP2, BRF1, TSG101, USP39, GTF2H4, RB1CC1, SMAD7, MNAT1, TBPL1, A2M, ZNF24, TRIM59, GPR156, CBLC, TCEAL1, SMN1, PLK1, HEY1, AGT, HSPA8, MCL1, PIAS2, CRBN, THRB, CCNB1, DNM3, ZBTB33, RPLP1, TRIM65, SEC31A, MAPK3, AKT1, BDKRB1, NOP53, HADHA, HECW1, TRAPPC11, POLI, ZFYVE16, TAF9, MRPS28, MUL1, TP53BP1, S1PR5, HSPA1B, EIF4E2, MYO18A, MSL2, DNMT3L, GPS1, CENPE, RDH13, TAF1B, NFYC, UBR5, HNRNPA0, PPP2R1A, YY1, RB1, ACACA, TRIM28, ANTKMT, BCR, TRIM8, MRPS23, MUC2, CHUK, PHF1, RPL19, NFKBIA, FUS, HSPA6, HNRNPR, FOXC1, SIN3B, MYC, CAPG, FTH1, TAF6, TUBB4B, FBXW8, ABRAXAS2, EIF3G, SEC24D, WT1, HDAC9, NOC2L, ARNT, ZMIZ2, GPS2, DTL, NONO, NFKB1, PPP3R1, ZBTB7A, BCL2L1, RAD23A, LARP7, GTF2I, NPRL3, EIF5B, CCNG1, CCNE1, XRCC1, CFAP206, RPS6KA3, PELI1, FAU, ZDHHC23, EIF2S3, THRAP3, PTGS2, BLM, HSP90B1, ACTL6A, SH3KBP1, ADH5, MIF, MRPS18B, SNRPN, COX17, HR, SET, PSMD11, DDX1, THAP8, DLST, NAT10, NUB1, NR0B2, NUP155, EIF3M, STAMBP, WWP1, PDHA1, SPSB1, VCP, MAPK8, FGFR4, HSF1, KLF9, CASP8, SKP1, HNRNPD, RCC1, C6orf141, IGF2BP1, CCDC106, RNF38, AIFM2, USP15, PRRC2C, PTTG1, CCT4, RPL13, CCT7, PSME3

Column: cells-10-00025-s001.xlsx-p63_complexes_and_annot-Symbol
Caption: Click here for additional data file
Genes (38): PSMD2, SF3A2, CSNK2A2, SNRPA, HNRNPAB, HNRNPK, HNRNPR, RPL3, HSPA5, ATP5F1A, UPF2, RPLP0, HDAC6, SRSF2, HNRNPA3, PSMD14, CAD, CCT8, CSNK2B, RBM38, DHX9, SRPK2, RNPS1, VCP, SAP18, RELA, HNRNPL, ACIN1, RPL12, RPSA, RPL13A, NFKB1, CHEK2, RPL24, ELAVL1, HNRNPD, HSP90AB1, EEF1A1

Column: cells-10-00025-s001.xlsx-p73_complexes_and_annot-Symbol
Caption: Click here for additional data file
Genes (38): CREBBP, BUB1B, PRKACB, XPO1, CHD3, MYC, JUN, NEDD4, CDK1, TALDO1, DSN1, HDAC1, KDM1A, AHCY, FLNA, TRIM28, SIRT1, HSPA4, CDKN1A, CCND1, CDK2, KAT5, MYCN, CCNA2, HSPA9, CCNE1, TP53BP1, CUL1, PLK1, ABL1, SKP2, RPL5, SP1, RPL11, MAD2L1, STAG1, RB1, CCNB1

Column: cells-10-00025-s001.xlsx-p63p73_complexes_and_annot-Symbol
Caption: Click here for additional data file
Genes (26): MDM4, ITCH, IGF2BP1, TP63, CDC20, EP300, RCHY1, AGO1, ATF3, HDAC2, DAXX, FUS, KAT2B, TP53, AGO2, HIF1A, TP73, MDM2, CHUK, SUMO1, CSNK2A1, UBE2I, YAP1, PIN1, BRCA1, HIPK2

Column: cells-10-00025-s001.xlsx-p53_complexes_and_annot-Symbol
Caption: Click here for additional data file
Genes (324): HSPA1B, UBE3A, PPIB, SMAD3, GTPBP4, MRPS5, PCBP1, HSP90B1, NSD2, SEC31A, PPP1CA, DLST, RPS18, SRSF6, NME4, HNRNPA0, CCT5, DDX1, RPL18, IDH3B, UBC, TOP1, TPM4, RPL23, NR3C1, RAB7A, RPL13, SMARCA4, ATXN3, SART1, RPLP2, RPA2, HNRNPA1, EIF3G, CREB1, RPS3, RPS7, TPM1, DNAJA1, MRPS25, HDAC5, CDC42, PPP1CC, THRAP3, EIF3L, HNRNPA2B1, SLC25A5, YBX1, RBBP7, SRSF1, RNF20, SIRT7, MYO1C, MRPS14, PPP4C, CLTA, XRCC6, PRMT5, TOP2B, CSNK1A1, HSPA8, CHEK1, HNRNPM, EIF4E2, NPM1, SKI, EIF3B, CRK, ACTB, CORO1C, RRP1B, PRKDC, CHMP4B, TRIM25, PSMC3, PPID, PCNA, RPL30, RPS19, BCL2, IQGAP1, YWHAE, PTEN, DNAJB1, SNRPN, CSNK1E, XPC, RPS16, PSMB3, WDR82, USO1, RPL26, PARP1, SERBP1, SEC13, CSNK1D, USP10, USP7, SKP1, FAU, SQSTM1, SIN3A, EIF3F, MRPL24, PARK7, PPP2CA, RPS10, UBE2N, DDX5, RANBP2, BECN1, RBX1, MSH6, MRE11, GNL3, PSMD6, MRPL41, DNAJA2, RPL14, CAPZB, ELAVL1, RAD23A, HSP90AA1, RPS2, RPS24, HNRNPF, MCL1, NFKBIA, PKM, TAF9, EIF5B, MRPS23, ATM, NUB1, NOP53, DDX3X, PRPF8, ABCE1, BARD1, MSH2, LIMA1, WDR48, SSX2IP, EIF3I, PPP2R5C, RPL23A, MAPK14, EIF2S3, WRN, FBXO21, SMARCA5, EIF2S2, DNMT1, PABPC1, NDN, MYL6B, RPS3A, MRPS27, NAP1L1, ERBB2, TUBA1A, UBE2A, MNAT1, RFC1, HERC2, EWSR1, SRPK1, HNRNPH1, RPS27, NUCLEOLIN, RPL28, PRMT1, TBPL1, G3BP2, RPL4, CLTC, PSMD11, RBBP4, RPS8, TUBB4B, FBL, NIN, RPS6, GAPDHS, FOXO3, BRCA2, ACTA2, SET, MRPS9, MYH9, MAPK1, HSPA1A, RFC4, RPS17, RPS4X, EIF3E, SMAD1, RPA1, COPS4, DAPK3, RPS15, UTP14A, PSMC5, OFD1, CCT7, MRPS18B, GSN, G3BP1, SMAD2, RBCK1, EIF3M, YWHAZ, RPL31, RPL15, RPL18A, FBXO22, RAP1B, HSF1, CCT2, MAP1LC3B, RPL27, DCTN2, RPL17, RPL8, HSPA2, DNAJC7, RPS27A, RPS13, CCT6A, HSPA6, RPS9, HNRNPU, SF3B2, ESR1, BRCC3, RPL21, IFI16, UBE2V2, KPNB1, SNW1, CDK4, RPS26, COPS2, ACSL4, MRPS2, TP53RK, ANXA2, UBE2B, GSK3B, POLR2A, TUBB2A, LMNA, NCOR1, GRWD1, TRIM69, REV1, CUL4A, MNDA, RPL6, TUBA4A, TCP1, GAPDH, UBE2D1, RPL7A, COPS5, YWHAB, PPP2R1A, CCAR1, UBB, FKBP4, BIRC3, PTCD3, RPL19, H2AX, AURKB, USP15, RPL37A, RPL7, HUWE1, EEF2, TPT1, EIF3H, GTF2I, CCT4, TUBB, GPS1, PDHA1, SNRPD3, PHB1, CCT3, MRPL39, AATF, RBM39, GNB2, PES1, OTUB1, RCC1, TXN, ARID1A, RRM2, PPA1, CLTB, TOPBP1, PDLIM7, RPLP1, TUBGCP2, SF3B1, CDK7, FBXL15, SMARCB1, MRPS28, NOC2L, PSMD4, SUPT6H, SMARCD1, RAE1, SNRPA1, YY1, RBBP6, RPL10A, RPS25, MRPS22, CCNH, GTF2H1

Column: cells-10-00025-s001.xlsx-Unique_Inter_Lists-p53
Caption: Click here for additional data file
Genes (1073): CRK, LRPAP1, PRAM1, PDLIM7, ACKR3, MCCC2, RPS26, MRE11, TRIM45, CDC42, SRPK1, MEN1, IKBKB, PES1, AGBL2, TFPI2, TAF6, RBM3, RPS27A, MAGEB18, PTTG1, CAPG, RPL7A, TOPORS, TP53BP1, CSNK1A1L, EIF3I, SMARCB1, GPS2, ESS2, TBPL1, SUPT3H, UBE2K, TUBA4A, CDK7, UBE2V2, SQSTM1, RPL21, SMAD1, ZNF420, GNB2, LDB3, COPS2, RPGRIP1L, S100A6, BRINP1, TRIM27, HSPA8, BAG2, RPL3, MAPK14, RPL15, ZBTB2, SUB1, RUNX2, DDX1, HSPA1B, TXN, RPL26L1, BACH1, HNRNPA0, KDM4D, LAMA4, NAP1L1, PLAGL1, ARID3A, NQO1, DNMT3L, NFATC1, MET, NDN, TOP1MT, HMGA2, SNW1, ACTB, MCL1, SMAD7, CETP, HNF4A, CPNE7, SKI, PABPC1, RPS6KA2, USP29, BDKRB1, RPL18A, PHF1, VRK2, RFC3, FOXQ1, PLK3, USP7, RPL28, CDK1, RBBP4, PRPF8, PPP3CA, USP49, CDC14A, YBX1, USP9X, SAFB, PAK4, TPM1, MRPL38, DVL2, APEX1, ATF3, PTGES3, CCND1, KMT2A, UBE2B, ABL1, STK4, CDK4, SYNCRIP, FUBP1, MIF, TADA2A, SPSB1, GPS1, EGR1, ARIH2, ABCE1, PSMD6, TRIM24, HECTD1, BCL6, NINL, FBL, PARK7, MNAT1, UHRF2, WAC, H2BC3, KMT5A, TUBA8, THAP8, EIF2S3, PRRC2A, MRPS2, HSPA6, TRIM59, NUCLEOLIN, DDX5, MRPL24, AATF, YY2, RYK, SMAD3, LIMA1, CEP120, TUBGCP2, KAT8, HSPA1L, RPL31, HSPA2, OTUB1, WWOX, PELP1, HSP90B1, RPS7, DMTF1, NF2, UFD1, RNF2, CAVIN2, IDH3B, ITPK1, EIF3H, AKAP12, MAP3K1, ZBTB17, CDKN1C, SNRPA1, ACACA, TFIP11, HIPK2, BRF1, RNF128, FBXO21, CDK5, CLTB, ACTA2, RPL8, PPP1R12A, MCCC1, PHKB, RRP1B, RNF43, VHL, CREBBP, EIF3B, TRIM65, RPRD1A, RPL30, HNRNPH1, AHNAK, FOXS1, RRM2B, HADHB, ZDHHC23, PADI4, NR0B2, ING1, MUC2, TWIST1, POLI, KLF9, HNRNPF, BMI1, SENP3, CARM1, RPS4X, EWSR1, RNF39, ZBTB49, TRIM69, PPA1, MAP9, TCEAL4, SOX4, MAGED2, YAP1, SERPINH1, ITCH, TP53RK, SPICE1, MED21, BAIAP2L1, FBXO42, BMP1, ANTKMT, SMARCC1, HERC5, SULT1E1, NUMB, CABLES1, TFAP4, ING5, HSF1, USP42, HOMER3, PPP4C, PPP2R1A, HABP4, CCDC106, RNASEL, BAK1, DGKZ, SCYL2, KAT2A, ERBB4, RCC1, TXNRD1, CEP152, ATM, MRPS28, ZBTB8A, CCT6A, ATR, DHCR24, CCNA2, PLCG2, CSNK1A1, CCDC8, CILK1, SMN1, SF3B2, BTBD2, DAXX, PIAS4, PRKN, MAFK, MOV10, RPLP1, UBE2A, RBM39, GSK3B, TRMT10C, MRPL39, TPM3, GPR156, LRPPRC, HMGA1, CDKN1A, PDGFRA, NOC2L, EBNA1BP2, TIGAR, CEP55, TSG101, PPARGC1A, SUPT6H, PKM, TRIM8, SYVN1, KDM1A, YY1, LACTB, CELA2B, NFYB, CXXC1, ZNF302, CDK9, KPNA4, TCF4, CDK8, GTF3C3, UBR5, TOR1AIP2, ARAF, L3MBTL1, MRPL41, MAPK9, MAP2K3, YWHAE, PAFAH1B3, CALD1, GSN, IGF1R, MAGEA2, MED1, SERPINB9, RB1, WRN, KAT6A, BTRC, TUBB2A, ING2, NCOR1, TFAP2A, UTP14A, BABAM2, KDM6A, MAGEB2, RPL5, NDRG4, SETD7, MED17, NFKBIA, UBE3A, RPA1, CBLC, DNAJB1, CHEK2, DCAF7, S100A4, LAMTOR5, RUNX3, GTF2I, ABR, NUAK1, SNAI2, VRK1, TRIM67, PTK2, PPP2R5C, MPHOSPH6, NR4A1, MYL9, FOXK1, BAG5, NUP88, AURKA, SUMO1, MAPK10, FKBP4, FOXN1, G3BP1, HR, PSMD11, EHMT2, APTX, ZMIZ1, ERH, CREB1, NPRL3, TPM4, RPS19, TXNIP, EXOSC7, H2AX, SMG5, RPLP0, PADI1, CCT4, EGLN3, BECN1, FBXW7, BRCC3, SART1, RPL7, REV1, TAF5L, LSM14A, TUBA1C, COPS4, DCAF1, SCAMP1, BCL2, SMYD3, CAD, COP1, KLF5, S100B, SIN3B, SMYD2, TGM2, ADH5, RPL10L, MSI2, UHRF1, RPS17, DECR1, ANXA1, LRRK2, STAT6, RPL23A, WT1, ARHGEF17, PHKA2, JDP2, S100A8, STK11, RFWD3, RAE1, HSP90AA1, BRCA2, ZCCHC10, PARP1, MAPKAPK5, CFTR, ANXA2, FOXA3, TCP1, PPIB, GAPDH, RPL6, CREBZF, RPS9, PSMD4, GTF2H4, HNRNPL, RPS3, MTA1, RPL27, RPS15, PSMB3, FCAMR, FOXJ3, MAD2L1BP, SRSF1, EEF1A1, SMAD2, AKT1, AIFM2, SMG7, TUBA1A, RNF20, RFC1, LY6G5B, PNP, TOP2A, MAP2K5, PPID, TCEAL1, ARID1A, SMARCD2, ZBTB7A, IRS4, PRKAB2, TTK, ZHX1, PRKCD, ACTL6A, XRCC6, THRAP3, CRYAB, ANG, ZNF679, MKRN1, DBN1, EEF2, SAFB2, UBE2M, CDC34, RPL19, HELLS, SLC25A5, FAU, PAN2, HDAC2, MAPK1, FOXG1, USP28, LATS2, PPP3R1, FLNA, RPL13, GTPBP4, ASH2L, PPARG, TAF1A, IFT38, DPH1, SEC13, MDC1, CBLB, OBSL1, PCNA, ERCC3, USP15, BLM, ANXA3, TTLL5, PBK, BAX, DHFR, RPS8, EAF2, SMARCD1, RCN2, SET, CUL4A, ZNF839, RPL23, ZFYVE16, BCCIP, RPL14, CDK6, ERN1, NGFR, CUL7, UBD, GAPDHS, MYLK, ERCC8, RPS6KA3, DDX3X, PTTG1IP, PSME3, TOPBP1, POLRMT, H2AC4, BCL2L12, NPAS3, E2F1, HSP90AB1, ANXA7, CDKN2B, PTGS2, CDC14B, RPS18, SMURF1, NIN, TSPY1, AP2B1, DNAJA2, RNF34, SETD2, HNRNPM, RBCK1, TP73, GIGYF2, EIF3E, THAP12, CDK2, MOGS, RORC, USP11, CHD8, TMED9, MFAP4, CEP135, ALYREF, NPM1, TRIAP1, RAD23A, UCHL1, KMT2E, ZNF398, ETS2, DAPK3, COX17, UBE2N, ZWINT, TRMT11, ZNF24, APPL1, RAP1B, CYLD, MAPK8, USO1, HPCA, ARNT, HECW2, PRKDC, HTT, SNAI1, ARL3, GTF2H1, CAPN1, CDKN2C, REL, YWHAZ, NR1I2, TBC1D4, TRAF6, TEP1, HECW1, HSPA5, CLTA, EPHA2, ASF1A, EIF5B, STARD10, WDR5, MAPK3, RNF125, ZNF148, NUB1, NLK, HINFP, IFI16, ANK2, CABLES2, NSD2, TFCP2, CAPZB, MYL6B, CLK3, PCDHA4, NMT1, KCTD17, LARP7, NABP2, MYH9, ZMIZ2, RBPJ, MECOM, SMARCA4, MRPS9, SIVA1, DOCK7, CRTC2, RPS27, HDAC5, RDH13, RANBP9, TRIM32, PTEN, PPP2CA, VAT1, CEBPZ, POLR2A, XRCC1, HUWE1, ETS1, USP39, PPP1R13L, TRAPPC11, NEIL3, MRPS18B, VIM, RPL12, TRIM28, DCTN2, EIF3F, SMARCA5, RCHY1, HSPA9, HEXIM1, UBE2D1, RPL17, BARD1, NCOA1, GPATCH8, UBC, SSX2IP, NABP1, ACTBL2, FKBP3, KAT2B, KPNB1, RPL18, ECT2, RPS6KA1, PML, KAT5, SCO2, RIPK4, TOP2B, GSTM4, TAF9, TP63, ERCC6, BBC3, COPS5, RRM2, NMT2, VASP, PHF20, CCT7, FBXO22, MRPS22, EIF3L, DTL, VRK3, POLDIP2, PHC3, CASP3, XPC, PELI1, PDCD5, PCMT1, MAPK8IP3, MSH2, HADHA, TNK2, MTA2, RPS24, TFDP1, PCBP1, SAT1, GRWD1, AIMP2, TBP, HIF1A, ECD, YTHDF1, RPS13, PLEKHA4, OTUD5, TPT1, FZR1, ABRAXAS2, RNF38, GLI1, FOXB1, BRD7, TSC22D3, TADA1, EXOSC8, HECTD3, DNAJB6, PLK1, EFEMP2, CFLAR, RAD51, ZDHHC18, CSNK2B, PC, CHMP4B, MYO1C, GYS2, USP10, MYO6, HERC2, YWHAB, RABL6, TP53BP2, UBE4B, RPL24, MUC1, RANBP2, IGF2BP3, ATRX, WDR33, CCT5, PCCA, HNRNPA2B1, TIMM50, USP24, DAPK1, MZT2B, APOH, TAF5, PPP1CC, TFAP2B, HMGB1, DAB2IP, COA1, ESR1, CSNK2A2, EHMT1, FBXW11, ELAVL1, RAVER1, AGT, DNAJC7, DHX9, AIPL1, TK1, PPP1CA, PIWIL1, AURKB, WDR77, SOCS1, PSMD10, BCL2L1, CCAR1, UBE2D3, HNRNPU, DLST, SYK, ATXN3, PRRC2C, RPL26, DNAJA1, CHD3, RAB4A, GPX2, EP300, G3BP2, SKP1, MT1G, HNRNPK, ETHE1, PPP1R13B, RPL11, PDHA1, TNFAIP3, RFC4, UBE2Q1, MAP1LC3B, RPL10A, PIN1, MYC, PER2, CDKN2A, CUL9, AGO2, MAPK6, CSNK1D, LMNA, THRB, EIF2AK2, TAF1C, RPS3A, RBBP7, NOTCH4, EIF2S2, FXYD6, RBBP5, TRIM25, MYBBP1A, BRCA1, SERBP1, NTHL1, BCR, CCNG1, CEP128, MRPS5, PDCD6, ZC3H7A, NEURL4, STING1, SENP1, PRDM2, NCOA2, SF3B1, TRRAP, PCCB, FBXL15, MUL1, NCOA3, UBE2L3, UIMC1, FAM111A, SFN, FGFR4, CTBP1, MDM2, ZMYND11, FTH1, EEA1, AGO1, MAPK7, FBXW8, TUBG1, BICD1, HBB, MSH6, ZIC3, RPS2, IRF7, ZNHIT1, XAF1, SEC31A, HIPK3, CKAP4, POLA1, BIRC6, TADA3, SLC2A12, YBX3, RYBP, BRD8, ATP5F1A, TFAP2C, HIF1AN, TRAIP, MRPS14, EP400, DDX20, EIF3G, RPA2, PSMC5, HSPA4, TOP1, TRIM39, VDR, TAB1, PRMT5, CSNK1E, BRD4, TUBB, MDH1, RPS10, NFYA, MRPS23, TRIM71, LYZ, MRPS25, PELI2, TP53, MRPS27, LYN, USP21, RPL4, TDG, MTHFSD, UBR4, FOXO3, ERCC2, RPS6, SEC24D, RFFL, ELL3, SP1, DHRS4, TSC22D1, IQGAP1, RPS25, TAF10, SP3, VCP, AXIN1, RING1, BIRC3, GNL3L, SLC9A9, APBB2, GNL3, C10orf90, CLTC, MTOR, CASP8, CSNK2A1, MAML1, CCT2, NR3C1, OTUD1, TAF1, FOXK2, OFD1, ZBTB33, SETD1A, RBBP6, PPFIBP1, WDR48, SRC, EPHA3, SUPT7L, RPLP2, HNRNPA1, RBX1, FBXO11, HSPA1A, RPL37A, HYPK, PRMT3, HDAC1, PATZ1, CCT3, PSMC3, NAT10, PRMT1, STAMBP, RAB7A, SIRT1, BHLHE40, NOP53, PTCD3, BCL2L2, PRKD1, CHEK1, FOXC1, PHKG2, DACH1, PRKAA1, RPS14, HRAS, PIAS1, SNRPN, SNRPD3, E4F1, HSPB1, CRBN, CCL18, GADD45A, ACSL4, HDAC9, MVP, MYO18A, ASPM, CHUK, ING4, KAT7, RELA, GTF3C4, TEAD2, TP53INP1, STX5, ELL, EIF4E2, CORO1C, FBXO4, PHB1, USP3, NUP155, IGF2BP1, UBE2I, RNF40, XPO1, ENAH, UBB, STUB1, HNRNPD, TUBB4B, NME4, ZNF668, SIRT7, CCNH, MDM4, GLS2, ERBB2, ZBTB16, GFM2, GMPS, RPS16, MSL2, ITPKC, SRSF6, CCT8, FOXP1, TFRC, SSB, DDB1, EIF3M, HEY1, PPM1D, TAF1B, PIAS2, CUL4B, ANKRD2, MAGEA1, RB1CC1, MINDY4, DNMT1, WDR82, GUCY1A1

Column: cells-10-00025-s001.xlsx-Unique_Inter_Lists-p63
Caption: Click here for additional data file
Genes (146): SNRPA, CDT1, DHX9, RPL13A, CHUK, NPRL3, RNF144B, PELI2, ZNF676, HP, CAD, GCGR, NFKB1, HNRNPL, MCRS1, TCF4, STXBP4, PELI1, RPL12, CDKN2A, WWP1, PINX1, MTHFSD, FBXW7, HSPA5, HNRNPA3, DPH1, TDG, CEP83, HNRNPAB, SLC35A3, COPS6, RNF38, IGF2BP1, BRCA1, CSNK2A1, PML, CARM1, MYL11, DAXX, HNRNPCL1, ITCH, BTRC, PEX14, MAP1A, SYNCRIP, ADH5, SEC24C, TP63, FOXK2, BAG6, CRBN, CCT8, N4BP2, HNRNPD, PIN1, CEBPB, ITIH4, WWOX, CPSF6, UACA, KRT5, CSNK2A2, SACS, SFN, IKBKB, HIPK2, FAS, KRT6C, RCHY1, CHEK2, HIF1A, RPL24, UBASH3A, RPH3A, MYL9, UPF2, MDM2, RACK1, UBE4B, ETV4, CCNC, BRD8, TP73, UBE2I, EMX1, CDC20, EP300, NIPSNAP3A, RPLP0, HDAC2, FUS, CDC16, PIWIL1, ORM1, AGBL2, CENPE, FLNC, DNAJB6, KCTD5, RELA, MDM4, SCAF4, FOXK1, ANAPC2, ZBTB4, HNRNPK, RPSA, ASPM, A2M, SMARCD2, SH3KBP1, PLS3, H1-3, RPL3, YAP1, EEF1A1, TRAPPC11, PSMD2, CSNK2B, DRC4, AGO2, PSMD14, HNRNPR, ATF3, NONO, VCP, KAT2B, HPX, GOLGA4, SOX2, TRMT11, SAFB, NFYA, TP53, TUBA1C, DDX23, HSP90AB1, S1PR5, JPH1, STK11, PITX1, AGO1, ATP5F1A, SUMO1, DAB2IP

Column: cells-10-00025-s001.xlsx-Unique_Inter_Lists-p73; cells-10-00025-s001.xlsx-p73_inter-Unnamed_0
Caption: Click here for additional data file
Genes (140): CDK2, BRCA1, ASPM, MYC, SP3, SUMO1, ADH5, SP1, TTLL5, FLNA, HMGB1, UBE4B, AHCY, ASF1A, MYL9, NQO1, SMARCD2, CUL1, ABL1, SIRT1, KDM1A, HDAC2, RTCB, TPM3, C6orf141, NFYC, RCHY1, KAT5, PAX6, PRKACA, CCNB1, CDT1, TRMT11, MED15, RNF38, CDK1, IER2, L3MBTL1, MUL1, TRAPPC11, MAD2L1, WWOX, NEDD4, DDX23, SKP2, IGF2BP1, CCNT1, SOX2, BRD8, ATF3, FBXO45, PIAS1, RPL11, PIN1, TDG, GLS2, HIPK3, IKBKB, YAP1, AGO2, RPS14, CCNG1, NPRL3, DNAJB6, CREBBP, CHD3, TNK2, TP63, DNM3, HDAC1, NFYB, HECW2, TALDO1, JUN, PFDN5, EP300, PRKACB, CFAP206, CCND1, CDC20, CDKN1A, HIF1A, CCNA2, DAPK2, HSPA4, OAZ1, MTHFSD, DSN1, PLAGL1, HSPA9, MLF1, FUS, PRMT6, KAT2B, TRIM32, DPH1, ITCH, AKAP1, CCNE1, DAB2IP, CEBPZ, LRPPRC, JPH1, BUB1B, AMPH, RANBP9, AGBL2, TP53, AGO1, RABL2A, STUB1, HCK, MYCN, CHUK, TP73, STAG1, CSNK2A1, TRIM28, PRKCD, RB1, RACK1, RPL5, TP53BP1, WWP2, HIPK2, UBE2D3, MDM2, DDB1, N4BP2, AURKA, PLK1, SASS6, XPO1, APEX1, SPSB1, MDM4, UBE2I, DAXX, DRC4, PIWIL1

Column: cells-10-00025-s001.xlsx-p73_inter-Official_Symbol_Interactor_A
Caption: Click here for additional data file
Genes (92): NFYC, DNM3, YAP1, SIRT1, EP300, RACK1, OAZ1, WWP2, IKBKB, SKP2, L3MBTL1, RPS14, HCK, CCND1, DAPK2, PIAS1, RPL5, FUS, FBXO45, CCNG1, IER2, UBE2I, SUMO1, MED15, PRKCD, DSN1, RANBP9, HSPA4, JUN, PRKACB, CREBBP, NQO1, UBE4B, CCNB1, WWOX, HSPA9, ATF3, MUL1, CCNE1, TDG, MLF1, CEBPZ, BUB1B, TP53BP1, UBE2D3, PFDN5, RPL11, DDB1, CSNK2A1, CDK2, STUB1, CCNT1, TP73, AMPH, CDC20, SP1, TRIM28, PRMT6, CHUK, PLK1, HDAC1, CCNA2, RCHY1, PIN1, KAT2B, C6orf141, CHD3, MDM2, HECW2, RABL2A, CDK1, FLNA, AURKA, XPO1, TP63, SP3, ITCH, BRCA1, TP53, DAXX, TRIM32, HMGB1, TALDO1, MDM4, ABL1, APEX1, NFYB, HIPK3, MYC, SOX2, PLAGL1, KAT5

Column: cells-10-00025-s001.xlsx-p73_inter-Official_Symbol_Interactor_B
Caption: Click here for additional data file
Genes (98): IGF2BP1, PRKCD, OAZ1, YAP1, RB1, SMARCD2, TRIM28, DNAJB6, DDB1, TTLL5, TP53, ASPM, PIAS1, CDKN1A, SASS6, DPH1, RTCB, HECW2, PRKACA, TNK2, MUL1, CCNT1, MED15, SIRT1, HIPK2, CHUK, JPH1, RCHY1, AGO2, TDG, RANBP9, TRMT11, AURKA, KAT2B, TP73, CSNK2A1, HSPA9, RNF38, PFDN5, FBXO45, KDM1A, HDAC2, JUN, DRC4, FLNA, ASF1A, MDM2, STAG1, CUL1, ATF3, TRIM32, PRKACB, GLS2, EP300, DAB2IP, CDK1, CDT1, N4BP2, PIWIL1, IKBKB, AMPH, MYCN, CDC20, MDM4, TP63, UBE4B, AGBL2, LRPPRC, TRAPPC11, CFAP206, NEDD4, RACK1, TPM3, CCNA2, HDAC1, MTHFSD, PLAGL1, BRD8, ADH5, RPL5, WWOX, DDX23, MYL9, PLK1, WWP2, AHCY, AKAP1, NPRL3, DAXX, PAX6, MAD2L1, ITCH, ABL1, RPL11, HIF1A, AGO1, MYC, SPSB1
